Paper: PMC3950671
Source: Rummagene, which extracts columns of genes from supplementary tables. Genes are given as human symbols even where the study used another organism, and not in the table's order.

Column: supp_gkt1261_nar-01809-x-2013-File011.xlsx-Sheet1-Unnamed_1
Caption: Supplementary Data
Genes (188): ABCA4, ABCG1, ABLIM1, ACHE, ADAMTS14, ADGRV1, AHI1, AIPL1, ALDH1A1, ALDH8A1, ALMS1, ANXA2, APC, APOB, ARL3, ARR3, ATXN7, B3GAT1, BAX, BBS4, BBS5, BBS9, BCL2, BDNF, BEST3, BMAL1, BMP4, BMP7, BMPR1B, C3, CABP1, CACNA1F, CACNA2D4, CACNB4, CC2D2A, CCND1, CDH23, CDS2, CEP290, CETN3, CFH, CHRDL1, CLCN3, CNGB3, COL11A1, COL18A1, CRB1, CRY1, CRYAA, CRYBB2, CRYL1, CTBP2, CTNNB1, DAB1, DDX1, DGKA, DGKI, DHRS3, DIO2, DMD, DSCAM, DSCAML1, DST, DYRK1A, E2F3, EFNA5, EFNB1, EGFR, EGR3, EPAS1, EPHA7, EPHB1, EPHB2, EPHB3, ERCC6, EYA2, EYS, FBLN5, FGF3, FGFR2, FRS2, FUT8, FZD4, GDF6, GLUD2, GNB1, GPR143, GRIA4, GUCY2F, HIPK2, HMCN1, HMGN3, HPCAL1, IGF1, INSR, INVS, IRX5, ISL1, JAG1, JAM2, KDR, LCA5, LMO7, MAP1B, MAP2, MARCKS, MED12L, MLF1, MYCN, MYH10, MYO3B, MYRIP, NECTIN1, NECTIN3, NEO1, NEUROD4, NHLH2, NOCT, NOTCH1, NPHP4, NTRK2, NUB1, NVL, OAT, ONECUT2, OPN4, OSBP2, P2RX7, PAX2, PAX6, PCDH15, PDE6D, PDGFC, PER2, PEX1, PEX2, PHACTR4, PITPNM2, PITPNM3, PLCB4, POU4F1, POU6F2, PROX1, PTEN, PTGDR, PTPRK, RAB27A, RBP2, RELN, RGMA, RGS9, RIMS1, RIT2, RORB, RP9, RRH, SCN1A, SDK1, SDK2, SFRP2, SHH, SLC1A2, SLC1A3, SLC24A2, SLC4A4, SLC4A7, SLC8A1, SLIT2, SMAD7, STRA6, STXBP1, TAC1, TBX3, TBX5, TEAD1, TENT5A, THRB, THY1, TIMELESS, TIMP3, TLR4, TRPM1, TSPAN12, TUB, TUG1, TULP1, USH2A, USP12

Column: supp_gkt1261_nar-01809-x-2013-File011.xlsx-Sheet1-Unnamed_2
Caption: Supplementary Data
Genes (16): CD164, CD34, CD44, CHST15, CSF1, FLT3LG, FYB1, FZD1, IL6ST, JAG1, KDR, KITLG, NOTCH4, SFXN1, STIM2, TLR4
